Paper: PMC11661684
Gene lists read by software from the paper's tables and supplementary files (Rummagene). Names were converted to human gene symbols, whatever the organism studied; row order is not kept.

Column: v1.xml-Table_3-Gene
Genes (22): ALG9 C11orf52 CRYAB DARS1 DIXDC1 DLAT DLGAP1 FDXACB1 IFIT1B LCT MAP3K19 MCM6 NKAPD1 NOXA1 PIH1D2 PPP2R1B R3HDM1 SDHD SIK2 TIMM8B UBE2L3 UBXN4
